Paper: PMC8169753
Source: Rummagene, which extracts columns of genes from supplementary tables. Genes are given as human symbols even where the study used another organism, and not in the table's order.

Column: 41398_2021_1436_MOESM4_ESM.xlsx-S3_ANX_eQLT-gene; 41398_2021_1436_MOESM4_ESM.xlsx-S3_ANX_eQLT-symbol
Caption: temperament scores, gender, age, self-reported psychiatric history and treatment are provided in Supplementary Table S**1**  Supplementary Tables S1-S12
Genes (8): ACAT1 C11orf65 CWF19L2 ELMOD1 EXPH5 POGLUT3 SLC35F2 SLN

Column: 41398_2021_1436_MOESM4_ESM.xlsx-S5_CYCLO_eQLT-gene; 41398_2021_1436_MOESM4_ESM.xlsx-S5_CYCLO_eQLT-symbol
Caption: temperament scores, gender, age, self-reported psychiatric history and treatment are provided in Supplementary Table S**1**  Supplementary Tables S1-S12
Genes (13): BKGD CARS1 CEP295 DEUP1 MED17 MRE11 NAP1L4 PANX1 PHLDA2 SLC36A4 SLC67A1 SMCO4 TAF1D

Column: 41398_2021_1436_MOESM4_ESM.xlsx-S11_HYPER_eQLT-gene; 41398_2021_1436_MOESM4_ESM.xlsx-S11_HYPER_eQLT-symbol
Caption: temperament scores, gender, age, self-reported psychiatric history and treatment are provided in Supplementary Table S**1**  Supplementary Tables S1-S12
Genes (33): ATF6B ATP6V1G2 BAG6 C4A C4B CCHCR1 CYP21A2 DCK DDR1 DDX39B EXT1 FLOT1 HLA-B HLA-C IER3 LST1 MICA MICB MUC21 MUC22 NCR3 POU5F1 PSORS1C1 PSORS1C2 RUFY3 SLC4A4 TCF19 TNF TNXB TRIM10 TRIM26 TUBB WHR1

Column: 41398_2021_Article_1436.nxml--Gene
Caption: temperament together with the most significant SNP within each gene are shown in Table **2**  Genes with genome-wide suggestive significance and most significant SNPs for the five affective temperamentsAnxious temperamentINSL5FYNHCG22PIPMIR1251HECTD1ROGDISEPT12SMIM22MIR454Cyclothymic temperamentC8orf89NAP1L4SNORA54Depressive temperamentMIR4270UGT2B7LOC100652768PCSK7SIDT2TAGLNIrritable temperamentCENPNCMC2MBD3L3ZNF566ZNF77ENTPD6Hyperthymic temperamentLOC100506682SNX6CANT1
Genes (21): C8orf89 CANT1 CENPN CMC2 ENTPD6 FYN HECTD1 INSL5 MBD3L3 NAP1L4 PCSK7 PIP ROGDI SEPTIN12 SIDT2 SMIM22 SNX6 TAGLN UGT2B7 ZNF566 ZNF77
